Source: Rummagene, which extracts columns of genes from supplementary tables. Genes are given as human symbols even where the study used another organism, and not in the table's order.

Genes (18): CASP8AP2, FAT4, TRIM25, SPATA13, MFSD6, BRCA2, ABCA13, ZNF804B, URB2, NWD2, ZNF292, PTPN12, FMN2, SETX, ANKS1B, SEL1L3, CENPF, DOK7
Column: EVA-14-698-s001.docx-3-Gene_name
Caption: (AMNH), University of Michigan Museum of Zoology (UMMZ), and Royal Ontario Museum (ROM) (Table **S1**)  Supplementary Material  Click here for additional data file

Paper: PMC7980273
